Gene lists read by software from the paper's tables and supplementary files (Rummagene). Names were converted to human gene symbols, whatever the organism studied; row order is not kept.

Genes (1221): AASS, ABCA1, ABCD1, ABCG1, ABCG2, ABTB2, ACOD1, ACOT9, ACP2, ACSF2, ACSL5, ACTA2, ADA2, ADAMDEC1, ADAMTSL4, ADAR, ADCY7, ADO, ADPRH, ADPRM, ADPRS, AEN, AFF1, AGBL2, AGPAT3, AGRN, AIDA, AIFM3, AIM2, AKAP13, AKAP7, AKIRIN2, AKR1A1, ALG11, AMBRA1, ANGPTL6, ANKDD1A, ANKFY1, ANKRD13A, ANKRD22, ANKRD45, ANO5, ANO6, ANXA2R, AP1M2, AP1S3, AP2B1, AP5B1, APH1A, APOBEC3B, APOBEC3C, APOBEC3G, APOBEC3H, APOC1, APOF, APOL1, APOL2, APOL3, APOL4, APOL6, APPBP2, ARAP2, ARFIP1, ARHGAP17, ARHGAP31, ARHGAP5, ARHGEF3, ARK2N, ARL2, ARL5B, ARMCX2, ASAP2, ASB2, ASCL2, ASPHD2, ASPRV1, ATF3, ATF5, ATG3, ATOX1, ATP10A, ATP10D, ATP13A1, ATP1B2, ATP1B3, ATP6V1G1, ATP6V1G2, ATR, ATXN7, AURKB, AXL, B2M, BAG1, BAK1, BATF2, BATF3, BAZ2A, BBOF1, BBS7, BBX, BCL2L14, BCL9L, BICRA, BIN3, BIRC2, BIRC3, BLNK, BLTP1, BLVRA, BMPR2, BNIP5, BRCA1, BRCA2, BRD7, BROX, BST2, BTLA, BTN2A1, BTN2A2, BTN3A1, BTN3A2, BTN3A3, BUD31, C11orf21, C14orf93, C1GALT1, C2, C2CD2, C2orf66, C3, C3orf38, C4orf33, C5, C6orf62, C9orf85, CA2, CADM4, CALCOCO2, CALHM5, CALHM6, CAPN2, CASP1, CASP10, CASP4, CASP5, CASP7, CASZ1, CATSPERT, CBLN3, CBR1, CCDC122, CCDC146, CCDC167, CCDC97, CCHCR1, CCL1, CCL2, CCL7, CCL8, CCNA2, CCNE1, CCNK, CCR1, CCR5, CCRL2, CD109, CD274, CD2AP, CD300A, CD38, CD53, CD5L, CD69, CD72, CD74, CD83, CDC42EP2, CDC42EP4, CDC6, CDCP1, CDHR5, CDK17, CDKL1, CEACAM3, CENPN, CEP162, CEP19, CFAP221, CFAP36, CFB, CFH, CHD1, CHLSN, CHMP5, CHRNB3, CHST12, CIB2, CIBAR1, CIMAP1B, CIRSR, CISH, CITED2, CLCN4, CLCN5, CLCN7, CLEC16A, CLEC1A, CLEC2B, CLEC4A, CLEC6A, CLIC4, CMC2, CMKLR1, CMPK2, CMTR1, CNDP2, CNP, CNTRL, COA1, COA6, COMMD4, COQ10B, COX14, COX18, COXFA4L3, CPAP, CPEB2, CPEB3, CPLANE1, CPLANE2, CREB3L2, CREBRF, CREG1, CRIPTO, CSF1, CSF2RB, CSRNP1, CTSL, CTSO, CXCL10, CXCL11, CXCL9, CYB561, CYB5B, CYBB, CYLD, CYP2J2, CYSLTR1, DAPP1, DAZAP1, DBF4B, DBN1, DCAF11, DCAF5, DCLK2, DCLRE1C, DCUN1D3, DDB2, DDO, DDX60, DDX60L, DEAF1, DECR1, DEFB1, DEK, DENND1A, DENND1B, DENND2C, DENND5A, DHDH, DHRS9, DHX58, DIPK1A, DLL1, DNAJA1, DNAJA4, DNAJB4, DNAJC1, DNAJC15, DNMT1, DNPEP, DOCK10, DOCK4, DPY19L2, DRAM2, DRAP1, DRC4, DTNB, DTX3L, DUSP5, DYNLT1, EBI3, ECM1, EDA2R, EDN1, EHD4, EIF2AK2, ELF1, ELF4, ELMOD3, EMC9, EML4, EMP1, ENDOD1, ENPP2, ENPP4, ENTPD5, ENTPD6, EPB41L3, EPHB2, EPSTI1, ERAP1, ERP29, ERP44, ERRFI1, ETV6, ETV7, EVI2A, EVL, EXOC1, EXOC3L1, EXOSC10, EXOSC9, EXPH5, EXT1, EYS, EZR, FAM111A, FAM120AOS, FAM209B, FAM234B, FAM8A1, FANCL, FAP, FAS, FBXO39, FBXO44, FBXO6, FCGR2B, FCGR3A, FCRL3, FCRLB, FDXR, FERRY3, FFAR2, FFAR4, FIBP, FIG4, FIGLA, FLT3LG, FMR1, FNIP2, FNTB, FOXN3, FPR3, FRMD3, FUNDC1, FUT9, FYCO1, FYTTD1, FZD5, GADD45B, GALC, GALM, GAPT, GAREM1, GBP1, GBP2, GBP3, GBP4, GBP5, GBP6, GBP7, GCC1, GCH1, GDAP1, GDPD5, GIMAP1, GIMAP2, GIMAP4, GIMAP6, GIMAP8, GIP, GK, GMNN, GMPR, GNA11, GNA15, GNB4, GNGT2, GOLM1, GOLPH3L, GORASP1, GPBAR1, GPBP1, GPD2, GPR171, GPR18, GPR180, GPR65, GPR68, GPT2, GRIN3A, GRIPAP1, GSDMC, GSDMD, GSTO2, GTF2B, GTF2F1, GTPBP1, GTPBP10, GTPBP2, HCAR1, HCAR2, HCAR3, HEATR5B, HEBP1, HEG1, HELZ2, HEMK1, HERC5, HERPUD2, HES4, HESX1, HEXD, HHEX, HIF1A, HINT1, HINT3, HIRA, HIVEP1, HIVEP2, HLA-A, HLA-B, HLA-C, HLA-DMA, HLA-DMB, HLA-DOB, HLA-DRA, HLA-DRB5, HLA-E, HLA-F, HLA-G, HMGN4, HMHB1, HNRNPLL, HOMER1, HORMAD1, HOXA1, HOXA4, HOXB2, HOXB3, HOXB4, HPS3, HPSE, HSH2D, HSPA6, HSPB1, HTRA2, HUS1B, ICAM1, ICAM2, ICAM4, IDH2, IDO1, IDO2, IER5, IFI16, IFI27, IFI27L2, IFI35, IFI44, IFI44L, IFI6, IFIH1, IFIT1, IFIT1B, IFIT2, IFIT3, IFIT5, IFITM1, IFITM2, IFITM3, IFT57, IFT80, IGF2BP3, IGSF8, IK, IKBKE, IKZF1, IKZF4, IL10RA, IL12A, IL12RB1, IL15, IL1B, IL1RN, IL27, IL2RG, IL3RA, IL7, ILDR1, ILRUN, INO80C, INSL3, IPO4, IPPK, IRAK2, IRF1, IRF2, IRF5, IRF6, IRF7, IRF8, IRF9, IRS1, ISG15, ISG20, ISYNA1, ITGA4, ITGAD, ITGB7, ITPRID2, ITPRIP, ITPRIPL2, JADE2, JAK2, JUP, KARS1, KAT2A, KAT2B, KCND1, KCNIP1, KCNJ10, KCNJ2, KCNMA1, KDM1B, KDM4D, KDM6A, KDSR, KIAA0040, KIAA0319L, KIAA1958, KIF1C, KIR2DL4, KLHDC7B, KLHDC8B, KLHL6, KMO, KMT2E, KPNB1, KPTN, KRABD5, KRTAP12-1, L1TD1, L3MBTL4, LACC1, LAMP3, LAP3, LARP1, LBH, LCP2, LDAF1, LEPROTL1, LGALS3BP, LGALS9, LGALS9B, LGALS9C, LGMN, LHFPL2, LIF, LIG3, LIMK1, LMTK2, LPAR6, LPIN2, LRRCC1, LRRK2, LUZP1, LY6E, LY6G6C, LYN, LYPD5, LYSMD1, LYSMD2, LYSMD3, MAD2L1BP, MAFF, MAGOH, MAJIN, MAML2, MAP3K11, MAP4K2, MAPK1IP1L, MARCKS, MASTL, MAT2B, MATCAP1, MAX, MBD5, MCOLN2, MDGA1, MDK, MEAK7, MED12L, MED27, MED28, MEFV, METTL14, METTL4, MFAP1, MFN2, MFSD12, MGAT1, MIA3, MICA, MICALL1, MICB, MITD1, MKLN1, MLLT6, MOB3B, MOB3C, MORC3, MOV10, MR1, MRPL16, MRPL17, MRPL18, MRPL27, MRPL44, MRPS18A, MSH4, MSR1, MSRB3, MT1A, MT1B, MT1F, MT1G, MT1H, MT1HL1, MT1M, MT1X, MT2A, MT4, MTFR2, MTIF2, MTRF1L, MUC1, MVB12B, MVP, MX1, MX2, MYCBP2, MYD88, MYLIP, MYO7B, MYOF, N4BP1, N4BP2L1, N4BP2L2, NAA25, NAB1, NADK, NAGK, NAPA, NASP, NAT1, NBN, NCDN, NCOA2, NDC80, NDUFA5, NDUFA9, NDUFB6, NECAP1, NECAP2, NEXN, NFE2L3, NFIX, NFKB2, NFKBIA, NFKBIE, NFYA, NHSL1, NICN1, NIPAL3, NKAIN1, NKIRAS1, NLK, NLRC5, NME7, NMI, NOD1, NOD2, NOM1, NOP2, NPC2, NPHP1, NR1H3, NRIP1, NRL, NT5C3A, NUB1, NUP205, NUP62, OAS1, OAS2, OAS3, OASL, ODAD4, OGFR, OPTN, OR52K1, OR52K2, OR52N4, OR56B1, OSBPL5, OTUD4, OTUD5, OTUD7B, P2RX4, P2RX7, P2RY12, P2RY14, P2RY6, PACRGL, PADI6, PAN2, PANK2, PAPOLG, PARP10, PARP11, PARP12, PARP14, PARP3, PARP9, PATL1, PCED1B, PCF11, PCGF5, PCK2, PDCD1LG2, PDE4B, PDE9A, PDGFRB, PDHX, PDIA3, PDLIM5, PER3, PEX26, PGAP1, PHACTR2, PHF1, PHF11, PIM1, PIM2, PIP5K1A, PIWIL4, PLA2G7, PLAAT4, PLAGL1, PLAUR, PLEKHH1, PLEKHO1, PLEKHO2, PLSCR1, PLSCR4, PLVAP, PML, PNPT1, PNRC2, POGLUT2, POLB, POLR3GL, PPA1, PPARGC1B, PPEF1, PPM1J, PPM1K, PPP1R16B, PPP2R5B, PPP2R5E, PRDM1, PRDM8, PRKAG2, PRKCE, PRKD2, PRKX, PRLR, PRPF40A, PRPS2, PRR11, PRR5L, PRRG4, PRTG, PSD3, PSEN2, PSG3, PSKH2, PSMA3, PSMA4, PSMA5, PSMB10, PSMB2, PSMB8, PSMB9, PSMC2, PSME1, PSME2, PSME3IP1, PSTPIP2, PTGES3, PTK6, PTP4A1, PTPN6, PTTG1, PXDC1, QSER1, RAB11FIP4, RAB20, RAB24, RAB38, RAB39A, RAB43, RAB8A, RABGGTA, RAD51AP1, RALGDS, RANGAP1, RASGEF1B, RASGRP3, RASSF5, RBBP6, RBBP8, RBCK1, RBM43, RBMS3, RDH14, REC8, REEP3, REL, RELB, RELL2, RERE, RETREG1, RFX5, RGL1, RGS10, RHBDF2, RHEBL1, RHOC, RICTOR, RIGI, RILP, RILPL2, RIN2, RIPK1, RIPK2, RMC1, RMI1, RNASEH2B, RNASEH2C, RNF114, RNF115, RNF122, RNF13, RNF138, RNF144A, RNF169, RNF181, RNF185, RNF19B, RNF207, RNF213, RNF31, RPL28, RPS19, RRAS, RSAD2, RSPH9, RTCB, RTL5, RTP4, RUFY4, RUNX3, S1PR2, SAMD9, SAMD9L, SAMHD1, SARAF, SASH3, SAT1, SAT2, SCAF11, SCAMP5, SCARB2, SCARF1, SCIN, SCLT1, SCRN3, SCUBE2, SCYL3, SDC3, SDSL, SEC24D, SECTM1, SELENOI, SELL, SELP, SEMA4D, SERPINB6, SERPINB9, SERPING1, SERPINI1, SERTAD3, SESTD1, SETD2, SETDB1, SETDB2, SFMBT1, SFN, SGO2, SHFL, SHISA5, SIGLEC1, SIGLEC11, SIGLEC14, SIK1, SIPA1L1, SKA2, SKIL, SLA2, SLAMF7, SLAMF8, SLC11A2, SLC12A7, SLC12A8, SLC16A3, SLC20A1, SLC22A5, SLC25A22, SLC25A25, SLC25A28, SLC25A30, SLC27A2, SLC27A3, SLC2A12, SLC2A13, SLC30A4, SLC35A4, SLC37A1, SLC38A5, SLC38A7, SLC39A11, SLC3A2, SLC43A3, SLC47A1, SLC49A3, SLC4A2, SLC4A5, SLC6A12, SLFN11, SLFN12, SLFN13, SLFN5, SLIT2, SLK, SLU7, SMAD3, SMAD7, SMCHD1, SMCO4, SMCR8, SMIM20, SMPD3, SNN, SNTB1, SNTB2, SNX19, SNX20, SNX7, SOCS1, SP110, SP140, SP140L, SPACDR, SPATA13, SPATA32, SPATS2L, SPG11, SPHK1, SPIC, SPMIP4, SRC, SREBF1, SSB, SSPN, SSR1, SSTR3, ST3GAL5, ST3GAL6, STAC3, STAM2, STAP1, STARD3NL, STARD4, STARD8, STAT1, STAT2, STAT4, STAT5A, STIM2, STK40, STN1, STOML1, STOX1, STPG2, STS, STX11, STX17, STYXL1, SUCNR1, SYF2, SYMPK, SYNPO2, TAB3, TACR3, TAF1B, TANK, TAP1, TAP2, TAPBP, TAPBPL, TARBP1, TARS1, TASL, TASOR2, TBC1D20, TBC1D2B, TBK1, TBX19, TCEA3, TCEAL8, TCEAL9, TCF4, TCN2, TDRD7, TDRKH, TENT4A, TENT4B, TENT5A, TENT5C, TEP1, TESK2, TFEC, TFG, TGIF2, TGM2, TICAM1, TIMELESS, TIMM10, TLE4, TLR3, TLR7, TM9SF1, TM9SF4, TMEM106A, TMEM106C, TMEM123, TMEM131L, TMEM140, TMEM158, TMEM205, TMEM219, TMEM229B, TMEM237, TMEM255A, TMEM51, TMEM62, TMF1, TMOD2, TMSB10, TMX2, TMX3, TNF, TNFAIP3, TNFAIP6, TNFRSF10A, TNFRSF14, TNFSF10, TNFSF13B, TNFSF15, TNFSF18, TNFSF8, TNIK, TNNT3, TOP1, TOR1B, TOR3A, TPMT, TPP1, TRAF2, TRAF3, TRAF3IP2, TRAFD1, TRAK2, TRANK1, TRIB2, TRIM14, TRIM21, TRIM22, TRIM25, TRIM26, TRIM38, TRIM44, TRIM5, TRIM56, TRIM68, TRIM69, TRIP6, TRMT1, TRMT13, TRPV2, TSC22D1, TSLIG3A, TSPAN6, TSSK6, TTC21A, TTC38, TTC39C, TTC7B, TUFT1, TXLNB, TXNDC11, TXNL4B, TYMP, U2AF1, UBE2L6, UBE2S, UBE2Z, UBFD1, UBP1, UBQLN2, UBQLNL, UBR1, UNC93B1, UNK, UPF3B, USF1, USP18, USP25, USP30, USP42, USP49, USP6NL, USPL1, UST, UTP14A, UTRN, UVRAG, VAMP3, VAMP5, VAMP8, VCAM1, VCF1, VCPIP1, VPS13C, VPS9D1, VRK2, VSIG10L, WARS1, WASHC2C, WDFY1, WHAMM, XAF1, XKR8, XKR9, XPO6, XRN1, YAF2, YEATS2, ZBTB33, ZBTB42, ZBTB7A, ZC3H12A, ZC3H12D, ZC3H7B, ZC3HAV1, ZC4H2, ZCCHC2, ZEB2, ZFYVE26, ZKSCAN3, ZMAT4, ZNF101, ZNF155, ZNF200, ZNF224, ZNF234, ZNF267, ZNF280B, ZNF346, ZNF350, ZNF366, ZNF441, ZNF442, ZNF45, ZNF496, ZNF502, ZNF672, ZNF684, ZNF687, ZNF691, ZNF732, ZNF766, ZNFX1, ZNRF2, ZRSR2, ZSCAN16, ZSCAN29
Column: rmdopen-2015-000183supp_table3.xls-supp_table4_ifi_genes_csv-gene

Paper: PMC4879345
